Paper: PMC13504412
Gene lists read by software from the paper's tables and supplementary files (Rummagene). Names were converted to human gene symbols, whatever the organism studied; row order is not kept.

Column: v1.xml-Table_2-Items
Genes (6): C2, C3, C4A, C5, C6, C7
